Paper: PMC9404585
Source: Rummagene, which extracts columns of genes from supplementary tables. Genes are given as human symbols even where the study used another organism, and not in the table's order.

Column: 13024_2022_Article_552.nxml--Gene
Caption: that act by furnishing ligand-binding ectodomains and short transmembrane domains to the TYROBP adaptor [49–5**1**]  Microglial and myeloid cell-surface receptors associated with TYROBPSIRPB1TREM1TREM2Trem3CD300LBMDL1SIGLEC14SIGLEC15SIGLEC16SiglecHpDC-TremPILRBSiglec3CD300ECd300C2
Genes (10): CD300LB, CLEC5A, SIGLEC16, SIGLEC14, TREM1, SIRPB1, CD300E, TREM2, PILRB, SIGLEC15
